Source: Rummagene, which extracts columns of genes from supplementary tables. Genes are given as human symbols even where the study used another organism, and not in the table's order.

Genes (5): IL10, IL6, IL2, MT-CO2, IL1B
Column: 12944_2014_Article_1135.pdf-1-Unnamed_0

Paper: PMC4196115
